Paper: PMC12212129 (part 2 of 2)
Gene lists read by software from the paper's tables and supplementary files (Rummagene). Names were converted to human gene symbols, whatever the organism studied; row order is not kept.

Column: mmc2.xlsx-Table_S25-Unnamed_5
Genes (2402): SUFU LRRC7 CELF4 TP53I11 SNRPN HSPA6 ARMCX1 PLXNB2 SEMA4B H2AC21 C1RL EVA1C MAP4 SMPDL3A RNF17 ZSWIM7 CIRSR FRMD4B SECTM1 CERS6 TIGD1 PNMA5 PBXIP1 GCSH NCOA6 ABTB3 TESMIN CREBBP ERG28 OR8G1 AR CADPS H2BC21 FOXP4 ZNF578 SGSH CACNA1I ZACN AQP5 WDR26 CYP2S1 NFIX SH3BP5 OGN NAT14 PCDH9 FMN1 ELFN1 SACK1C OTX2 APOC1 DKK2 KRABD2 PRR23B COL21A1 HMCN1 SP4 KDM6B GATA6 DNMT1 ZSWIM9 ABAT INPP5J RETREG1 COL24A1 MATK ACSL6 OR8B8 LOXL3 MRTFA MAGEA10 STON1 LHX2 GAR1 BHLHE22 UBE4A H1-3 POU2AF3 SLIT2 TPRG1L BST2 ATP5PF PGCKA1 NTN1 ADCY1 DCBLD2 CALCOCO1 OR8B12 RRAGC COL23A1 SFTPC ARMCX4 TOB1 STAMBPL1 HPN PCSK1N ACTC1 USP14 GRIK1 MMP24OS MEOX2 STAT5A CFB DHH DCHS1 CDH11 SOWAHB CACNA1A ARHGAP6 TNS2 NAP1L5 FLT4 ERCC8 UST MEGF11 ISG15 MYO6 MTUS2 IGF2 WNK2 GRAMD1B PTPRK TP53I3 ULBP1 MAGEA6 GRIK5 MUC6 RPS29 SOX11 MAB21L1 OR3A3 PRKACA RAB27A NAA60 CMBL P4HA2 ZNF878 KLF16 TMEM107 SMAD1 ZNF729 SOX21 ADAMTSL3 GPR18 ADAMTS15 GBP6 TMEM200C BNIPL SYT13 PHYHD1 SMIM39 SKA1 CA10 DOCK11 ZNF135 UGT1A6 KCTD14 SIX3 FTH1 H4C13 HAND2 PCDHGA4 ARID1A DLL3 PKNOX2 GRM8 ITIH2 IGDCC3 MSX1 MSTO1 POFUT4 TMEM120A LUC7L3 NFIC H2BC14 PARD6G FAM13A XDH TMEM265 CACNB3 COL13A1 NRXN2 RAB7B BAZ2A MRFAP1 C5AR1 TAFA5 RAMP3 BCLAF3 BEGAIN DNAJC30 SYCP3 DOCK2 PCBP3 DIO3 CCDC61 GRIK2 CAMK2B TAP2 PABPC4L NXPH3 GOLGA6L4 FKBP9 RTL5 SOX6 ERP29 ZNF354C ZNF579 EFNB3 TMEM269 OR2C3 PLEKHG7 LY75-CD302 TRPS1 CLSTN1 TNNC1 LMNB1 GJC2 CPS1 OR51B5 PPP1R13L LTBP1 TMEM247 SLC13A4 AMPH ASXL1 CBY1 ABCG8 GHDC MFAP3L SULT1A1 DOCK10 TNMD TCEAL5 PPY TYMS NR2F1 TBX15 NPHP4 MID2 PLCL1 TMEM92 TTC39B ZNF362 PIAS2 DYNC2I1 MRLN PRR5L LCORL RPS2 ADAM23 ABI3BP MDM4 COX5A SH3BGRL GRM6 LOXL1 NRG1 NCCRP1 LRIG1 EBP EMC7 ADAMTS14 PLD5 ZNF428 ATL3 SERPINA3 H2BC10 IFNAR1 BMP3 ASPA H2AC11 TBC1D17 CYP1A1 PRRT4 FSBP CLIC6 AS3MT PDE8B USH1G UGCG PLD3 EMD NKAIN3 GOLGA8A XK ZBED3 KCNQ1 KNL1 FAM241B RGS7 MAOB SQOR LMO1 HNF1B SLC16A7 BCL9L MCOLN1 H4C1 RGMA KDM5D SF3B4 IREB2 OR10D3 FMOD NPIPB12 TLR4 MZT2A HOXB2 TECTA GRIA1 EIF3CL ANO3 PCDHB9 FBRSL1 LGALS9C CRYGD PBX2 PLA1A ADRA2C CXCL14 KIF15 CITED4 PTPRG SNTA1 DLL1 KCNG3 PDGFRA LRG1 UBE2V1 TSHZ3 ISM2 ARHGAP28 HKDC1 PRPF38B KLK6 MYCBPAP TRIM61 MKNK2 ZNF727 KLHDC8A MPZL3 SEC16A AKR1E2 PPFIA2 H2AC4 MAST1 SCN3A CTXN1 RC3H1 SP6 KCNC3 LRRC75A EREG LAYN KCNJ4 KCNF1 ZIC1 RXFP4 PDK3 LGI2 FBN1 STXBP2 LOXL2 LDOC1 C2CD4C PRRX1 MAMLD1 SLITRK5 TMEM178B IKZF4 ZNF716 ANKRD55 DDX60L SYNGR2 GLP1R TREX1 IRF7 S100A14 PLAGL1 VCX3A USP9Y AQP1 SOWAHA TEK GSC2 CYP2E1 DBNDD2 DIPK2A PGBD5 MCC ERAP2 GPATCH4 SRRM2 PITPNM2 ZBTB20 PRSS12 P3H3 PARD6B ZFPM2 ONECUT1 KHDRBS1 PDK1 ORAI1 ANKS1B RASL10A TMEM8B ATIC ZNF296 TPD52 HECTD4 ADARB1 PM20D1 ADNP NUDT3 SLC2A11 IGFBP7 PPP1R1C MST1R ASIC2 RFXAP RBPMS2 CACNA1B ARHGEF6 IGLON5 ANP32B CENPV H2AC20 PYURF GEN1 SLC67A1 PROCR NFKB2 DAB2 H4C2 UBALD1 TBX2 ACOT11 VCAN DYRK1A SLC1A2 SPN MAP6 PABPC1 OLFML2B SFRP2 CPT1A NOVA1 NOB1 OTULINL SLITRK6 MYPOP GPR88 STXBP6 MALRD1 TAF4 TAF4B DTNBP1 SNX25 RNF130 MYH11 DERPC CNKSR3 GTF2H4 PTGFR CACNA1D H1-6 ZNF136 H4C8 CD248 CSTB U2AF1 MTTP XKR4 ITGA8 P2RY6 CDK11A TTC16 TCF20 CRAT VIM INO80C EIF1B ARHGEF35 LSMEM2 LIAT1 HSPA4L ADAMTS5 CHD5 GLA HNRNPA2B1 SGCB NRIP3 SBF2 GBP7 ART4 TP53BP2 CHI3L2 PIK3R3 PCBP2 MISP ASPNAT FHOD3 ZNF492 LMTK3 SARDH DOC2B LPIN1 ANKHD1-EIF4EBP3 HNRNPUL2 ZBTB7C ADCY2 FAM133A GBP2 C1QTNF6 SPMIP4 ALPP RPSA2 PROM1 CDH6 FZD8 BICRA ADM2 PKIG NDNF LIN28B TSKS GABRA5 SV2C TAS2R31 POTEM MPEG1 TRHDE SLFN13 RMI1 PABPC1L2A HHIPL1 COL12A1 AACS SLC8A1 KCNV1 XAGE3 PDP2 THRB MYD88 BRINP1 DIPK1A IGF1 CIMAP1A ZNF454 TRIM7 ASTN2 CLDN23 BAG3 AGRN VIPR1 GATA3 SERPINB5 CORO1A ALAD ADAMTSL1 RASA4 GBP4 ABCD2 CYP27A1 LOC128125822 CYYR1 PRH2 GRAMD1A ZDHHC15 CYP4F8 RBM15 MAP3K20 CRIP1 PTH1R CMTM8 RUNX1T1 RNASE4 OBSL1 WFDC2 LRRC17 NR3C1 TSPAN10 IL32 OCIAD2 BMP4 WDR86 PMP2 WDR72 EFEMP2 HOXA5 UBE2B TSLIG3B B3GNT3 BCL6B PCLO NEXMIF ANGPTL1 USHBP1 IKZF3 TSHZ1 PAGE4 PTPRF CELSR2 PDLIM1 ZIM2 GPR179 C20orf144 JAG2 ITGA2B B4GALNT1 TEKTIP1 RALBP1 KCNK6 ARHGAP20 ERG PTGR3 EHBP1 PTGER4 DDIAS SLC10A1 H2BC3 ZNF625 RGS16 OPRD1 AGA NUDT10 H2BC7 ADIRF ZNF804A MAP2K5 SLC13A3 DPPA3 MAB21L2 ATF3 F7 LAMA2 H3C14 DAP GABRG3 NPRL3 ZNF563 ADAMTS4 CLYBL DNM3 WASF3 GRN TTYH3 CBX7 BTN2A1 PRRT3 IL16 ZIC4 EGFL6 FAAP20 SHPK ACHE HROB ALPK2 AKIRIN2 SLC6A12 MAGEA4 LHX8 LYN CTIF CD99 SCAF1 CCN5 FIBIN SHISA2 PTPDC1 SLC7A4 MAMDC2 ENPP2 TAS2R46 ARB2A PGM5 SLC4A7 EMC6 TRIB2 HOXB4 B3GALT1 RRAGA EDA EN2 BMP2 PREX2 TGFB1 TNC PLCB2 WDR35 NFIL3 CORO1B IQSEC1 PPL LRRC15 PDZRN3 ZNF414 CRYBA2 RPS27 HOXB3 CNTNAP3C CSF1 FZD1 PRKCQ ARPC5L FAM171A1 NR3C2 ZNF121 FGGY PPP1R13B NBDY FUT1 CPXM2 LANCL3 FGF10 COPZ2 PTPN7 CALCRL CACNG8 PCBP1 MMP16 GAA ZFHX3 ATAT1 GNG7 ATXN2L PLEC SSTR2 CARD11 NFIB PDGFRL SERPIND1 CSNK1D TSPYL2 ZNF329 CH25H BTBD2 H2BC17 ERICH5 LY6G6C TCF7L2 ZNF503 ZC3H3 ZC3H13 CACNA1C FKBP3 SYNE3 DUSP13B PCGF2 SRSF9 NPIPB11 MEDAG ANTXR1 IVD MAGEA12 P2RX6 NLRP3 ANKRD36C ACP3 PPIF LRRC56 GOLPH3L PCDHGA12 FKBP1A LOC122526780 BMP5 ARAP3 PTPN12 FAM107B RBMS3 LURAP1L H2BC26 EIF5A WNT6 LRIG3 MNT SETD1A FBN3 DOP1B TERF2 LPAR5 TM7SF2 PCDHGA8 DDR2 PBOV1 ZNF442 TMPRSS4 OLFML3 LRRTM2 TRPV3 CMYA5 IFNAR2 MARK1 SIX4 CA2 YBEY CATSPERZ LRRN1 HNRNPA1L3 RRBP1 KCNN2 RNF44 AZIN2 CATSPERH ZFAT H2AC19 VAV2 BTN3A2 PRKRIP1 NOMO1 DYSF CDA VARS1 CYP1B1 TAC3 ATN1 CDH18 SH2D1B IGSF9 SH3RF3 PIP4K2A PRRG3 TNRC6C DNAJC4 NUCLEOLIN ITGA11 PIP5K1C GPRC5B BSCL2 TOP1 SLCO2B1 ZNF703 ABCC2 E2F2 GLRX RPL36A-HNRNPH2 PRRT1 NXPE4 ATAD5 CELF2 CSK CLDN19 CDK15 GDF1 NTPCR SULT1A3 B3GALT2 EPHX1 PABPN1 CSNK2A3 SLC6A11 EXO1 ASPN RAB3C EP400 SLC5A2 KAT2B SLIT3 SYNDIG1 CHMP4C EPAS1 TNFAIP6 CSAG1 EPS15L1 STAC BRD3 NEFM ATXN10 LAMA4 HES7 ZNF98 SLC39A8 MAP2 ECE2 APOL6 DLK1 CD207 TWIST2 EGLN3 HSPA5 TICAM1 CPXM1 SLC2A13 ZNF557 EDIL3 HSPB1 FAM20C YLPM1 MNMIP1 ANO2 PALM3 CACNA1H CREB3L1 ZBTB3 RPS28 RARRES1 SUSD4 FBXO2 HSPG2 KCTD4 GOLGA7B SOX8 ANO7 GPC3 H2BC12 MORC1 MBNL1 NLGN2 CLCN4 TMEM45A ZNF808 ZNF439 GGTA1 RIPOR1 NAA11 MANEAL CTNND2 ADAMTS2 LGALS9B EGR2 DENND4C SLC39A4 RORB PNPLA2 ZNF761 ENTREP3 MGMT FOXL2 H2AC18 PTBP2 PELI2 RPS16 ACTA2 HEPHL1 NOCT RHOU PCDHGA3 MEF2C SLC9B1 SPRED3 GALNT17 VMA21 COL8A1 IRAK3 NCAM1 MCTP1 VWF WNT1 OCEL1 STAR RPL3 CLIP3 ZIC2 NUPR1 TRIM17 PLIN4 H3C7 EIF2S3B NPAS3 PNPLA7 GAP43 GHR CYP4F3 PNMA1 MAFB SUZ12 SEMA3G GSC OLFML1 P3R3URF-PIK3R3 LRFN3 MAP2K3 DPP10 HLA-G ANTXR2 CNTNAP3B CHRNB2 EBF1 NTNG2 LRP3 POMK PTGER1 HOXD8 TPPP TMC4 UNC5D H3-4 PLAT ARMC7 RGL3 KIAA0513 FOXP1 APLN EML1 CAPNS1 IRF8 ATP6AP1 SAFB2 PDE5A ZBTB7A UGT1A1 UBQLN2 BANF1 SLC25A1 GNA12 CDK9 UGT1A8 ATP6V0C ARSH RELN CRTAC1 PBDC1 ARC IGFALS MBP ABCA7 GPX2 ZHX3 RAB27B NEDD4 KLHL13 SPCS2 MASP1 LAMA5 PRAF2 PRDM16 GK3 SYVN1 THRA NUS1 TBCEL C22orf15 SPACA1 RUNDC3A DOK4 INAFM1 CAMK4 CDC42EP2 KCNC2 H2BC18 CAVIN2 ST8SIA2 SYCP2 KCNK1 NCOA7 ARSB MDM2 SIX5 NUCB1 RNF141 FGFBP1 IP6K2 SPC24 PTPN23 ATRNL1 SHISA4 H3C6 CXCL12 BASP1 BRINP3 NPIPB5 HLA-DMB SNX22 CDKAL1 H4C4 TOR1AIP2 CPE EYA4 CUX1 ZFHX2 CDH8 NCOR2 BMPER MAP1A P2RY2 NPIPB7 CCDC9 MRPL12 TSHZ2 COL4A6 TRIM34 FRAS1 ADAT3 FASN BICD1 JHY CPED1 SNX1 PWWP3A FXYD3 SDK2 PKHD1L1 EPHB6 PDE7B H3C2 BEST1 TGFB3 TTYH1 SLA2 MMP17 FGF16 PGRMC2 ZNF844 ATOSA AP1M2 OR3A2 LDHAL6B DPYD C1S BDNF EPHB3 VTCN1 AADAT PRDM8 SPART NSRP1 HSD17B8 SYNE4 ZNF786 HSD17B14 MT1M NACAD HID1 DNAJB9 KCNAB1 LTBP2 SSH3 TMEM94 SEMA5A DCDC2 PLIN5 MECOM CD69 PER1 SRP68 ZNF35 PTOV1 PCDH19 RNF182 ZNF724 ACTR3B HMBS ZMIZ2 HYPK SLC35B3 CCNA1 RASA4B THEM5 COL3A1 C3orf62 ZYX FOXC1 TTK PLEKHG2 AGTR1 TBX5 PHLDA2 DNTTIP1 TAGLN3 SPSB4 UBE2O AGER FN3K NTNG1 RPA1 GNB1 ZFY RNFT2 EIF1 DMRT2 MACROH2A2 LZTS1 SPNS2 CDCA2 SSBP3 ELFN2 TRPC5 DCHS2 MAGEH1 ATP11A AKAP12 SEC63 SHB ATP8B3 PDE4B RIPOR3 LRRTM3 H4C14 SLC12A3 PGR HDGFL2 ITPR1 CBLN3 ADH7 DBI UCP2 POU2F3 PPP1R14A VPS26A ZNF423 SNRPF PITPNB MVD ECM2 CCNK BCAM RALA APOBEC3G IFITM2 CEP295 NSG1 SCUBE3 ZNF726 ZNF580 ACOX1 CLSTN3 NPC1 SLPI NFIA CTDNEP1 C19orf81 LMF1 ZNF543 CAV1 ACSL5 CCDC158 PEG10 AKR1C4 MGAT4C EMB THSD7A STEAP3 LRRN3 RNF150 MANBAL SULF1 DBNDD1 SIGLEC14 ODAM CREB3L3 ZCCHC14 ZNF25 VEGFC ANGPTL2 SLC9A9 SLC1A1 OTUD7A PCDHGA2 ABHD1 ITGA4 WWTR1 SAMD5 ZNF99 INSM2 CTLA4 PHF13 TUBB1 ATXN2 SLC25A6 PHF19 FSD2 HTR2B MEIS3 CAPZB UCHL1 ZNF732 ZNF892 LRRK2 SLC8A3 PTP4A3 DLX4 PLSCR3 PALLD PLAAT1 MMP24 RNF26 CPPED1 FADS2 MIPOL1 LHX9 ZNF598 PRRC2A IL1RN PDZRN4 SKI QDPR H3C10 SF3A2 PRR12 PFDN2 CKM MAGEB16 REEP6 THBS1 OSBP CCNB1 HEXD AFAP1L1 TUBA8 TELO2 COMMD7 HYAL1 BOK LRRN4 ARHGAP40 UNC13C H2AC6 IRX3 FSTL3 GDAP1L1 POLR2A ADRA1B BCORL1 ARHGAP22 ASMTL TLR7 POLH ATP6V0A4 EPYC RASGRP1 GALNT16 SPPL2B DNAH8 FLRT2 PPP4R4 H4C11 CRYZ TAS2R50 PREP RIN3 TMEM151A FBLN7 FNIP1 CADM1 SERPINE2 TRIM62 ATP5F1D GUCY1A2 SOX12 SOX10 TMEM41B CHERP HOXC6 ALDH16A1 CENPU SAT1 CYP4V2 LRRTM4 H3C12 FGF13 VIP SUMO4 SNAI1 CNIH3 ZNF621 INHBB SCARB1 LRRC34 NFATC2 GUCA1A ZNF443 UBE2M ANKFY1 RRM1 GRIN3A ADGRG5 CELSR3 KHSRP MAGEA8 PTX3 HS6ST3 SCHIP1 LRFN1 SIMC1 SYT3 CP GNG5 H2AC15 MYOCD WDR18 UTS2 TUBA4A SELENON ANGPTL7 PDZD4 TBX18 NMNAT1 ABCC9 OLFM1 EIF4G3 METTL21A IRX1 PIK3CB ZNF728 FOXF1 S100A16 EPHA7 ENDOD1 H2AC7 NTRK3 ARSJ WDR76 CYP4F2 RHOJ H3-5 ITGB7 DPP6 H1-1 CGN PCDH20 EDNRB SP2 ETV1 PNRC1 TNK1 ZEB1 PLA2G15 TRERF1 SNURF TRAPPC1 NPIPA9 FRRS1 MAF GDNF COL15A1 KCNK2 PARM1 ZNF90 CMTM3 PABPC1L SH2D4A EIF5AL1 RSPO2 IL21R MAGEA3 GPR22 GTF2F1 TRIM29 SLC16A6 PHYHIP CTNNA2 AJAP1 TMEM184A PCDHAC2 IFNK GPR34 HOXD3 STEAP2 WNT10A WLS CSNK1A1L PDE10A ZNF805 DUOX1 DTNB UBE2L5 UPF3A ZNF695 MAGEB2 NEGR1 FOXP2 ZNF280A CNTNAP3 MFSD2A ZNF850 IKZF1 HSPA12A SAMD9L HASPIN ITM2A S100A10 EMILIN1 PPP2R2A PALM IL12A TOB2 CRH ANKRD6 FBXL7 SHC3 HTT ZNF845 ROPN1 RTL3 STBD1 TMEM79 FAM47A PRRT1B TNNT2 UNC79 GBA1 EPHA3 ZMIZ1 ARHGAP44 RAB6D KLF8 ZNF658 PAMR1 GLCCI1 GLIS1 DOT1L FGF7 ADRB2 CCDC124 RFLNB EPDR1 INSYN1 GFY FABP4 PCSK2 TCERG1L MTUS1 RAB13 MAGEA2B KCNK3 SDC2 USP27X H3C15 PRKD2 CNTNAP4 SNED1 RORA PABIR2 SELPLG RIMBP3 STX16 PMEPA1 RAB11B CAMTA2 ASGR1 RASEF FBRS SMOC1 TGFBR2 UGT1A9 BEND4 SPEN ZFP28 LSM14A H4C15 RBPMS PEA15 SLC18A3 GLB1 HCN1 PGD ERH H2BC4 FGD4 DGAT2 MMP3 NR2E1 B4GALNT3 PAK4 PCP4L1 BIRC3 PRKCD UQCRHL ANKRD11 SUCNR1 RNF212 HTRA4 EIF5B TCF7L1 PCDHB15 MICALL2 PTAR1 CRABP2 HMGN5 IRF5 ST8SIA4 H3C3 H3C13 CCN4 PCDHGC5 PLXNA3 PSKH1 CFH HNRNPD ABHD3 FANCD2 KCNA4 RCAN2 DERL3 FABP7 LRP1 STX4 MLXIPL SMCO4 UBXN4 HTRA1 IL12RB2 LYPD3 EPB41L4A AMOT H2AC16 AQP8 CHN1 PEDS1-UBE2V1 ALPG MAP3K1 HOXD13 ABCA8 LDLRAD4 NHERF2 EVI2B SCUBE1 TMEM218 OAF RASA3 EDNRA PPP1R14C P2RY14 POU3F1 RAC2 RPS6KA2 IL10RA COL5A1 MRGPRX1 COL20A1 PTMS ENTREP1 UPK2 GPC6 DNASE1L2 AFG2A LGALS4 SULT4A1 CRTC1 CD37 XKR6 GARNL3 MTF1 SMDT1 CACNG4 PTPRS H4C5 HYI ADAD2 TNFAIP3 EMP1 CCL28 LHFPL1 TARDBP SRCAP CDK18 TTLL3 AQP3 GALC COL11A1 PTPN21 TNRC18 OMD PLA2G2A RTN4 PRC1 ACVR1 RHOF POM121C SEPTIN5 GPR183 AHR H3C1 MBTPS2 P2RY11 ATP23 SOX15 POU5F2 KRT10 ANKFN1 TMEFF2 SNX16 RAB38 CRTAP MXD1 RANBP17 LMX1B MBD6 CADM3 SLC8B1 SH3KBP1 SIM2 PCDHGB1 PACSIN1 MAGEC2 CLVS1 MAP1S FAM3C TBC1D4 SLITRK2 ZDHHC8 P2RY1 CYP26A1 UNC13D PIK3R2 ABLIM1 SETD1B ALMS1 FABP5 LRRC4 CCDC92 ZSWIM5 QSOX1 BRD4 RSPO3 HOOK1 CACNA1G GDF7 ADGRG1 YY2 H4C12 HPRT1 AGAP2 ACADL PPP1R21 CTNNA3 GFRA2 TRIM4 CPNE4 SPATA22 GPR21 SORCS1 GGT1 RCBTB2 STOX2 ANKS1A ACTR2 PAX6 THY1 LOXL4 LSS ETFBKMT SCN1A PPP1R3C HIPK3 BAIAP2L2 NPEPPS CACHD1 HOXA11 HM13 UPK1B ISM1 SYNGR1 COX8C LRRC4C RPL28 TAS2R13 KCNS3 ZSCAN10 BACE2 CNTN4 RERG PCDHB16 TPGS1 ZNF597 EDC3 H4C6 MT2A DENND4B MYCT1 ANK1 ACTBL2 DDX3Y RERE FREM1 KIAA1755 DOCK6 ALOX15 STXBP1 EBF3 KLF2 H4C9 ELOVL6 SYTL2 TRIM71 DLX6 KRTAP17-1 JPH4 SCN1B PSMB9 TACSTD2 GLI2 LY6H GAS2 LENG8 SMO TMEM47 MATN3 TDRD5 TIMP3 ZNF706 CRLF1 GSTM5 SH3GL2 ZNF556 SLC52A3 MUC3A ADAMTS16 H1-4 SCN2A ACTMAP ZNF707 ABCA13 H2BC11 GRIA3 PROS1 H2BC15 IQGAP2 GAS1 PLCE1 JAK1 PNN CNTN2 MCM10 GAL WNT5B PSG5 CLPTM1 CRYAB SLC4A3 MMP10 PER3 FMNL1 ADGRE2 FXYD7 HNRNPA1 INPP5B KDM4B TDRD1 PSG1 IL17RE C17orf67 HTR1D BNC2 SPRED1 MX2 IFT172 H2AC13 GPX1 PRKG2 PLBD2 ZNF175 MXD4 MSRB1 H2BC9 KIF2C SYCP1 APOBEC3D ZNF618 UNC5C G6PD EFNA3 CARMIL3 SDHC CHCHD10 C3 KRT17 NFE2L1 PRKD1 IL33R NPR3 FNIP2 H2BC13 NOL9 TRPV6 VAPB MTG1 TLR2 H3C8 CISH H3C4 PRAG1 TRRAP LARGE1 SV2A TMEM35A WNT7B ABITRAM TACC2 ZC3H18 CACNG7 ULK1 PCDHGA5 PLN SLC7A7 SGCD PSMC5 C11orf87 CYP4F12 MIDN TCN2 HNRNPA0 ERBB2 FAT4 ATF6B WNT16 ZFAND3 TEX15 HIF1AN CLSTN2 VSTM2A TTYH2 MPZL2 TMEM271 ATP8A1 PSMB8 CD74 NREP HOXA2 ABCA1 LTF FRMD5 EIF3J PSG7 P4HA3 DLGAP4 SPPL3 CNTLN QPCTL VEGFD MAGI1 SYNRG HNRNPH3 NFYA H2AC14 MAGED4 TCEA2 KNDC1 OR8B3 RGS4 CEP192 SPATA12 FOXA3 ZNF300 CDH13 SOX7 GPM6B FGL2 GREM1 TFAP2A IFI27 SLC6A17 H2AC25 PRR16 EEFSEC HECTD2 P4HTM CHST1 IZUMO1 MED16 DMRT1 CIMIP2A IGFBP2 SLC16A13 PRR36 MAST3 TM4SF1 CIC SRM SLC4A9 LHX6 JAM2 GPR171 CNOT12 KIF1A MT3 ETFB RFX1 ERO1B ILDR2 CCN3 GGT7 BICC1 STMP1 ACTL10 RNF225 TMEM255A SAFB VCY1B NELL2 ECRG4 ABRACL RNF152 ZNF865 HUNK SFMBT2 PIP5K1B AKR1B10 COL16A1 AKT1S1 PDGFD MAP1B CSNK2A2 NANOS1 EMILIN2 TWSG1 WDR38 H2BC6 PPARGC1A CPEB1 TCEAL4 AKR1C1 TSNARE1 CEMIP APOBEC3C COL5A3 TAF15 MRAP2 WDR36 PJVK BTBD18 PLXND1 LRRC8D H4C16 CARNS1 FZD10 WIZ WIPF2 FST ZNF714 SLCO3A1 PENK BRS3 RNPEPL1 DHRS2 ZNF799 COL11A2 EXD3 SAMD14 PKN3 STXBP5L PCDH18 TBCA EBI3 ZNF521 EEIG1 EFNA5 ARMCX2 ALOXE3 FUS MYBL1 SMTNL2 LSM10 GRM3 NBEAL2 NXN H2BC5 COL10A1 BCL2L11 ZNF595 IQGAP3 TIPE2 ASPHD1 ATP5IF1 TMEM178A DLX5 CNRIP1 OSR1 SPATA31G1 SLITRK3 TBL1Y CPQ DSCAML1 SYPL1 GSK3A MCTP2 AGO1 ACTG2 SUPT6H PCDHGA7 SLC7A5 NTS TRA2A ROBO2 SDSL GABRB3 PTGS2 LPAR6 UPF3B CTH ARHGEF17 LPGAT1 CBS ADA AHCYL1 ANK2 DGKG CDH17 BRPF3 ADAMTS10 HOXD9 TRIM67 PLCH2 HS3ST5 NAV3 CDYL ZNF676 PMCH SDC3 CPB2 TRIM36 TRIM69 AUTS2 ULBP3 CARM1 CNNM3 HAND1 SSTR4 SPATC1L SLITRK4 RIPK3 RPLP1 MPND ZYG11A DCLK2 CALCB RAB7A DHRS9 H2AC17 CDKN1C TNFRSF11B SF1 CDON CSPG4 PCDH7 OTX1 FBL ABCA4 HTR2A FAM181B FBLN1 ULK4 LIN7C FAM13C PCGF5 SLFN5 GLIS2 PSD3 TMC3 SLC6A15 CEACAM5 TMEM42 ADH1A CD5 RAI1 STK39 RNASE9 ZNF385A SLIT1 ANAPC2 KMT2D LOX STAT6 IRX5 ZNF723 ACAA1 PRKACG CAMSAP3 NUP155 RPS4Y1 POU3F3 H2BC8 SRL THBS2 PRPS1L1 KLF9 SMNDC1 TCF4 CHMP4B GOT1L1 EID2 PARP3 BOC CELSR1 OR8D1 RTL1 AEBP1 RASL11B SDR39U1 ATP12A POSTN ZNF460 KMT2B NUDT9 MDGA1 CEBPA ACKR2 COL6A2 ADGRG2 SATB1 BICDL2 PCDHB4 ELOVL5 RAP1A EHD2 SLC37A2 NT5DC3 KLHL11 GABRB2 VWA5B2 CHST8 POM121 LOC127814297 SPTBN5 OR5P3 FHL1 JSRP1 MARK4 AGTR2 CHSY3 H1-2 UNC5B CPA6 REXO1 ISLR SEPHS2 GPR82 TLL1 DPT ABCA9 EBF2 PDK2 EXOG EMP2 TSPAN13 NPIPB2 DDIT4 FRMD4A H1-5 USB1 SMG7 DCLK1 GEM OPCML GSTT2B BARD1 SAT2 INSL6 SRC XKR7 NR6A1 RAB14 ECEL1 RASL11A TMEM106A SIGLEC6 ZNF879 LGALSL TMEM26 C4A PPP2R2C ARAP2 ZNF213 TLE3 MKX ZNF667 LRCH4 OTOF COX6B2 AOX1 KBTBD11 MARCHF3 H3C11 GUSB HNRNPM MEST TAS2R30 ZNF750 LRP11 TAS2R19 RPL10L H4C3 ZNF534 ZC3H11B AADACL2 HMGCS1 EFEMP1 SFT2D2 H2AC12 PTGS1 TRIP4 ATOH8 UBALD2 CACNA2D1 UBE2NL GSE1 IL15RA CD34 PDE1A SLC9A1 SLC39A11 VAX1 H2AC8 DHCR7 SMN2 TNFRSF19 BLM TNFSF11 TENM4 NEFH CHRNA1 ADGRL1 DPYSL4 SV2B ENG NWD1 USP11 DPYSL2 ITPKA PTK7 ALG10 HDAC10 INSYN2A SORBS3 DLX3 ZNF502 SCAF4 HDHD2 TPT1 CCDC80 ITPRIP NRN1 FAM24B CDCA7L LPAR4 PROB1 MYH1 UTY DCN POF1B VAMP2 BEND5 ADGRD1 HOXD4 RPL39L TFPI2 GRIN2D HERPUD1 GABBR1 CNOT3 SRGAP3 SLC36A2 LRRC14B LYPD6 C1R RARB AHDC1 CBARP PIGY DLEU7 NR2F2 CALN1 P2RY13 CAV2 FRYL HIVEP2 PABPC1L2B CSF1R EPCAM HEBP1 NEU2 HNRNPA3 ZNF560 HEXIM1 SCN7A TTC34 TAF3 MACC1 MAPRE3 SLC35F3 CCL22 ZNF551 FAM234A CNTNAP2 FOXF2 ZEB2 ALDH1A1 RAB26 BIN1 SPATS2 OSMR MYADM VCAM1 ALDH1L1 MNDA MAP1LC3B NPW PPP1R12C HGF PTPRT ZNF652 PCDHGA1 RBM33 H1-0 MUC4 EFCAB12 RTL8A SNAP25 GLUD2 SOX5 DTNA
